Paper: PMC5750210
Source: Rummagene, which extracts columns of genes from supplementary tables. Genes are given as human symbols even where the study used another organism, and not in the table's order.

Column: 41467_2017_2424_MOESM4_ESM.xlsx-Sheet1-Supplementary_Data_1_Driver_genes_in_MC38_and_mutational_hotspots_in_human_CRC
Caption: to regulate β-catenin in the Wnt signaling pathway. The frequent mutations in SOX9 and ARID**1**  Supplementary Data 1
Genes (215): CACNA1H ABCA7 DEFB126 HSPA12B TMPRSS13 LRRIQ1 FBXW7 ETHE1 KIF17 MAPK9 BRAT1 TYSND1 RIC8A INTS6L ADAD2 MRE11 PRSS36 TRRAP USP6 PCDHGC3 CHML BMPR1A MAGEB2 PKD1L2 SMAD4 NUGGC KRT4 MINAR1 SLAMF1 ZSCAN1 TCF15 LATS2 ZNF365 KNDC1 TNRC6C UHRF1 KLF14 MUC2 DOCK3 RBP1 SCARF2 KIF25 NTSR2 BCAS4 ESRP1 ARHGAP5 DSC2 ERI1 CD3G ORAI1 ZNF233 EBPL CCDC43 ZNF837 ARHGEF33 HCLS1 KMT2C RLIM CDKN2D GOT1L1 SP5 PLEC NIN GTPBP3 TEAD2 PCSK5 DLC1 GSX1 ZDBF2 PCDHA7 ERICH6B BMPR2 SLC39A3 VSIG10L DSG4 NIPBL KRAS FADS3 DDHD1 ANTXR2 IDH3A HSD17B1 RASA2 ZNG1F TBC1D8B EEF1D INAVA CDC42BPA IFI27 TVP23A JPH4 DOT1L GLTPD2 TTK HECW1 POLE MTX1 OPRD1 CLK4 VPS13A SPHK1 KDM5A FEZ2 HACD1 NEFH PIK3CA UBR5 SVIL TCERG1 PTPRD WDTC1 TTLL11 SLC3A2 ANKRD30A ZBTB42 OBSCN GPRIN2 ZNF717 ABCF1 SF1 OR6C76 MYOM1 TMEM60 THEM6 LMAN1 CASP5 HAP1 CHEK2 SBK2 GPHB5 CSNK1D TTN CSNK1E SCRIB MSH3 SNX18 RHPN2 KRTAP9-1 ZNF516 USP36 KSR1 NFATC3 ADAM29 ATM PANX2 NFKB2 ZNF518A GRID2IP HASPIN IFITM3 DNTTIP1 STARD3NL CD8B RAPGEF6 NRAS LIG1 TMEM131 ZNF696 PRRT4 SNX13 CLOCK ETNK2 IRF5 RNF145 MUC4 IGF2R GRIK2 KLHL30 CAPN15 TFAM RASSF5 MAML2 OR5K4 TMBIM4 SRPRA HLA-DQA1 DNAH3 ADAM22 NOTCH3 CCSER1 ATXN7 PDXDC1 DSPP FGFR1 ATR STAMBPL1 PPP2R3B CEBPB KRTAP4-3 CYP21A2 BRCA2 DDX4 RBBP8 TMEM151B BCL9L PHF2 APC MEGF11 MUC6 TAF1B LMTK1 ANXA2 PKDCC D2HGDH ALDH2 USP35 VEZT BIRC6 BAX ALOX12 ACTR5 BRAF TP53 ZNF814 PURB
